Paper: PMC7302439
Gene lists read by software from the paper's tables and supplementary files (Rummagene). Names were converted to human gene symbols, whatever the organism studied; row order is not kept.

Column: ppat.1008511.s005.csv--Gene
Caption: have suggestive associations with wound alpha diversity (p < 1.57 x 10−5; S2 Fig, **S1 Table**)  Results of mbGWAS on Hill1 Diversity.(CSV)  Click here for additional data file
Genes (8): FSTL4, TLN2, LRP1B, SHC3, KALRN, KANK1, ARHGAP24, ZNF521
